Paper: PMC4907283
Gene lists read by software from the paper's tables and supplementary files (Rummagene). Names were converted to human gene symbols, whatever the organism studied; row order is not kept.

Column: 12863_2016_387_MOESM11_ESM.xlsx-Sheet2-Unnamed_3
Genes (6): CCN2, ERBB4, KLF6, SAMSN1, TCF7L2, YPEL2
